Paper: PMC10796818
Source: Rummagene, which extracts columns of genes from supplementary tables. Genes are given as human symbols even where the study used another organism, and not in the table's order.

Column: fncel-17-1328269.nxml-TABLE_2-Pathway
Genes (10): RAB3IP, FSTL1, PDE4B, BAX, PTEN, SLC5A3, KPNA4, GPNMB, KLF4, BNIP3L
